Paper: PMC7728446 (part 3 of 3)
Gene lists read by software from the paper's tables and supplementary files (Rummagene). Names were converted to human gene symbols, whatever the organism studied; row order is not kept.

Column: elife-59445-data6.xlsx-Reseed_up_down_genes-Average_gene_expression_correlation_between_reseed_and_gastruloid_on_the_basic_of_top_2_000_shared_HVGs
Caption: Downregulated and upregulated genes, shared HVGs, and gene expression correlation values between reseed and gastruloids
Genes (1808): AASS, ABCA1, ABCA4, ABCA7, ABCC12, ABCC4, ABCC9, ABCG2, ABHD12B, ABLIM1, ACADL, ACADSB, ACAT2, ACKR3, ACO1, ACP3, ACTA1, ACTA2, ACTC1, ACTG2, ACVRL1, ACY3, ADAMTS1, ADAMTS17, ADAMTS18, ADAMTS5, ADAMTS6, ADAMTS9, ADAMTSL4, ADM, ADRA2A, ADSS2, AFAP1L2, AFP, AHNAK, AIF1L, AK1, AK4, AKAP12, AKR1C1, AKR1C3, AKR1D1, ALCAM, ALDH1A2, ALDH1L1, ALDH1L2, ALDH3A2, ALPK2, ALX1, AMBN, AMER2, AMIGO2, AMOT, AMOTL1, AMOTL2, ANG, ANGPT1, ANGPT2, ANGPTL4, ANKRD1, ANKRD24, ANKRD37, ANKRD45, ANKRD65, ANKS1A, ANO3, ANO4, ANP32B, ANXA1, ANXA2, ANXA2R, ANXA3, ANXA4, AOPEP, AP1S1, AP1S2, AP3B2, APBB1IP, APLNR, APOA2, APOBEC3B, APOBEC3G, APOC1, APOL3, ARFGEF1, ARHGAP10, ARHGAP11A, ARHGAP11B, ARHGAP15, ARHGAP18, ARHGAP24, ARHGAP27, ARHGAP28, ARHGAP29, ARHGAP30, ARHGAP31, ARHGAP40, ARHGAP42, ARID5B, ARL15, ARL4A, ARL4C, ARL4D, ARL6IP1, ARMCX3, ARRDC2, ARSL, ASCL1, ASCL4, ASNS, ASPHD2, ASPM, ASRGL1, ATF3, ATOH8, ATP12A, ATP1B1, ATP2B1, ATP2B4, ATP2C2, ATP6V0D2, ATP8A1, AURKA, AURKB, AVP, AZGP1, B2M, B3GALT5, B3GNT2, B3GNT7, B4GALT1, B4GALT6, BAALC, BACE2, BACH2, BAMBI, BBC3, BCAT1, BCHE, BCL2L11, BEND4, BEX1, BEX5, BHLHE22, BHLHE41, BHMT, BICD1, BIK, BMP2, BMP4, BMP5, BMPER, BNC2, BNIP3, BOC, BST2, BTF3, BTG1, BTG2, BUB1, BUB3, C11orf96, C16orf89, C1QTNF3, C1orf105, C1orf115, C1orf21, C1orf53, C1orf56, C2orf80, C6orf141, CA12, CA2, CA4, CA8, CACHD1, CACNA1C, CACNA2D2, CADM1, CALB1, CALB2, CALCR, CALCRL, CALD1, CALM2, CAMK2D, CAMK2N1, CAMKK2, CAPN2, CAPN6, CARD6, CASP10, CASP3, CAST, CATSPERG, CAV1, CAV2, CAVIN3, CBLC, CBR1, CBR3, CCBE1, CCDC112, CCDC160, CCDC172, CCDC3, CCDC34, CCDC6, CCDC80, CCKBR, CCL2, CCN1, CCN2, CCNB1, CCNB2, CCND1, CCND2, CCND3, CCNE2, CCNG2, CCNI2, CCPG1, CCR1, CD1D, CD200, CD47, CD48, CD55, CD9, CD99, CDA, CDC20, CDC42EP3, CDC42SE1, CDC50A, CDC6, CDCA2, CDCA3, CDCA7L, CDCA8, CDH1, CDH10, CDH11, CDH18, CDH2, CDH4, CDH6, CDH7, CDK1, CDK6, CDKN1A, CDKN1C, CDKN2C, CDKN3, CDON, CDRT4, CDX1, CDX2, CDX4, CEACAM19, CEBPA, CEBPD, CEBPZ, CENPA, CENPE, CENPF, CEP55, CEP85L, CER1, CERT1, CFAP95, CFH, CGA, CGAS, CGN, CGNL1, CHCHD10, CHI3L2, CHL1, CHMP4C, CHN1, CHN2, CHORDC1, CHRD, CHRDL2, CHRNA3, CHRNA9, CHST2, CHST8, CHST9, CILK1, CIMAP3, CITED2, CKAP2, CKAP2L, CKB, CKS1B, CKS2, CLDN10, CLDN11, CLDN3, CLDN4, CLDN6, CLEC4D, CLIC3, CLIC5, CLSTN2, CLU, CLVS2, CMAS, CNKSR3, CNMD, CNR1, CNTN5, CNTNAP2, COCH, COL11A1, COL11A2, COL1A1, COL1A2, COL23A1, COL25A1, COL2A1, COL4A1, COL5A1, COL5A2, COL6A3, COL9A3, COLEC12, COLGALT2, COLQ, COMT, COX6A2, CPE, CPEB4, CRABP1, CRABP2, CREB3L2, CREB5, CREG1, CRH, CRHBP, CRIPTO, CROT, CRX, CRYAB, CRYBA1, CRYBA4, CRYGN, CRYGS, CRYM, CSF2RA, CSF3R, CSRP1, CST1, CST2, CST4, CTC1, CTF1, CTHRC1, CTNNA3, CTNNB1, CTSK, CTSL, CTSV, CTTNBP2, CUZD1, CXCL1, CXCL12, CXCL14, CXCR4, CXXC4, CYB5A, CYB5D2, CYFIP2, CYP1B1, CYP26A1, CYP26C1, CYP27A1, CYRIA, CYSLTR2, DAAM1, DAB2, DACH1, DACT1, DACT3, DAZL, DBI, DCAKD, DCDC2, DCLK1, DCN, DDIT3, DDIT4, DDIT4L, DDT, DDX21, DEFB1, DENND2C, DEPDC1, DEPTOR, DGCR6, DGKG, DHRS2, DIAPH2, DIAPH3, DIO2, DIO3, DIPK2A, DIRAS2, DKK1, DKK2, DKK4, DLC1, DLG2, DLGAP4, DLGAP5, DLK1, DLL1, DLL3, DLX2, DLX5, DLX6, DMD, DMRT1, DMRT3, DMRTA2, DNAH6, DNAJA1, DNAJC1, DNAJC13, DNAJC15, DNMT3B, DOC2B, DOCK2, DOK4, DOK6, DPF3, DPP6, DPPA4, DPYSL3, DPYSL5, DRAXIN, DSE, DSEL, DSG3, DSP, DST, DSTN, DTL, DTWD2, DTX4, DUSP2, DUSP4, DUSP6, DUT, DYNC1I1, DYNLL1, DYNLT3, EBF2, EBF3, ECM1, ECT2, EDA, EDN1, EDNRB, EEIG2, EFEMP1, EFNA1, EFNA5, EFNB2, EGLN3, EGR1, EGR2, EHBP1L1, EIF3K, EIF4EBP1, EIF5A, ELAPOR1, ELAVL2, ELF3, ELK3, ELL2, ELMO1, ELMOD1, EMB, EMC10, EMP3, EMX2, EN1, ENC1, ENDOD1, ENG, ENO2, ENPEP, ENPP4, ENTPD3, ENTPD4, EOMES, EPAS1, EPB41L2, EPB41L3, EPB41L4A, EPB42, EPCAM, EPHA4, EPHA7, EPHB1, EPHB3, EPHB6, EPS8L2, EPSTI1, ERBB4, EREG, ERMN, ERP27, ERRFI1, ERVH48-1, ESRRB, ETS1, ETS2, ETV1, EXPH5, EYA2, EZR, F12, F3, FABP5, FABP7, FAM110A, FAM110B, FAM111B, FAM124B, FAM13A, FAM162A, FAM162B, FAM181B, FAM184A, FAM20A, FAM241A, FAM24B, FAM43A, FAM89A, FBN2, FBXL16, FBXO2, FBXO32, FBXO5, FDX1, FERMT2, FEZ1, FEZ2, FEZF1, FFAR4, FGD4, FGD6, FGF10, FGF11, FGF13, FGF17, FGF19, FGF4, FGF9, FGFBP1, FGFBP3, FGFR1, FHL1, FHOD3, FIGN, FILIP1, FILIP1L, FKBP5, FLRT3, FLT1, FMOD, FN1, FOLR1, FOS, FOSL1, FOSL2, FOXA1, FOXA2, FOXB1, FOXC1, FOXF1, FOXH1, FREM1, FREM2, FRG2C, FRMD6, FRRS1, FRY, FRZB, FSHR, FST, FTL, FUT8, FXYD1, FXYD3, FXYD4, FXYD6, FYB1, FZD7, G2E3, GABRA1, GABRA3, GABRB2, GABRB3, GABRG3, GABRP, GABRQ, GAD1, GADD45A, GADD45B, GADD45G, GAL, GALNT18, GAP43, GAPT, GARIN1B, GAS1, GAS2L3, GATA2, GATA3, GATA6, GBP4, GCHFR, GCLM, GCNT1, GCNT4, GDF3, GDF6, GDPD2, GFPT2, GFRA1, GGH, GJA1, GJA4, GJD2, GLB1, GLDN, GLI3, GLIPR1L1, GLIPR2, GLIS3, GLRA3, GLRX, GMPR, GNA14, GNAI1, GNAL, GNB4, GNG11, GNL3, GNLY, GNPNAT1, GOLIM4, GOLM1, GPATCH11, GPATCH4, GPC3, GPM6B, GPNMB, GPR157, GPR158, GPRC5A, GPRC5C, GPRIN3, GPX2, GRAMD1C, GRAP2, GRB10, GRB14, GREB1L, GREM1, GREM2, GRHL1, GRHL2, GRID2, GRIK2, GRIK3, GRIN3A, GRP, GRPR, GSC, GSTA1, GSTA2, GSTA3, GSTA4, GSTM3, GSTO1, GTF2IRD2B, GTSE1, GUCY1A1, GUCY1A2, GUCY1B1, GUCY2C, GYPB, GYPC, GZMK, H1-0, H1-1, H1-2, H1-3, H1-4, H1-5, H2AC12, H2AC6, H2AJ, H2BC12, H3C6, H4C3, HAND1, HAND2, HAPLN1, HAS2, HBG2, HCLS1, HCRT, HDAC9, HDIP1, HEBP1, HEBP2, HECW2, HELLS, HES1, HES2, HES4, HES7, HESX1, HEY1, HEY2, HGF, HHEX, HHIP, HHIPL2, HHLA1, HJURP, HLA-DMB, HLA-DQB1, HLA-DRA, HLA-DRB1, HLA-G, HLTF, HMGB2, HMGCS1, HMGN5, HMMR, HMOX1, HNF1B, HOXA1, HOXA10, HOXA7, HOXA9, HOXB2, HOXB3, HOXB4, HOXB5, HOXB6, HOXB7, HOXB8, HOXB9, HOXC6, HOXC8, HOXC9, HOXD1, HOXD9, HPGD, HPSE, HS3ST1, HS6ST2, HSPA1A, HSPA8, HSPB1, HSPB8, HSPD1, HSPE1, HTR1E, HTR7, HTRA1, HVCN1, HYCC1, IAH1, ID1, ID2, ID3, ID4, IDH1, IDO1, IDS, IER2, IER3, IFFO1, IFI16, IFI6, IFITM1, IFITM3, IGDCC3, IGF1, IGF2, IGFBP3, IGFBP4, IGFBP5, IGFBP7, IL10, IL17RE, IL1RAPL1, IL6ST, INPP1, INPP4B, INPP5D, INSIG1, INSYN2B, IQGAP2, IQUB, IRAG1, IRX1, IRX2, IRX3, IRX5, IRX6, ISL1, ISLR2, ISM1, ITGA1, ITGA2, ITGA5, ITGA6, ITGAV, ITGB1, ITGB5, ITGB8, ITM2A, ITM2B, IVNS1ABP, JADE1, JADE3, JAG1, JAKMIP1, JARID2, JCAD, JPT1, JSRP1, JUN, JUP, KALRN, KANK1, KANK4, KCND3, KCNG1, KCNH5, KCNJ12, KCNJ13, KCNJ6, KCNJ8, KCNK1, KCNK10, KCNK12, KCNK17, KCNMA1, KCNMB1, KCNN3, KCNN4, KCNV1, KCTD12, KDELR3, KDM7A, KDR, KHDRBS3, KIAA0040, KIAA1217, KIF14, KIF18A, KIF1A, KIF21A, KIF23, KIF26B, KIF4A, KIF4B, KIF5B, KIFAP3, KIFC1, KIT, KLB, KLF3, KLF5, KLF7, KLHDC8A, KLHL34, KLK13, KLKB1, KNSTRN, KPNA2, KRT16, KRT18, KRT19, KRT20, KRT23, KRT7, KRT8, KRT80, L1TD1, LAMA4, LAMC2, LARP7, LAYN, LBH, LBR, LCA5L, LCK, LCP1, LDB2, LEF1, LEFTY1, LEFTY2, LGALS1, LGI1, LGI2, LGR5, LHFPL6, LHX1, LHX2, LHX5, LHX9, LIFR, LIMA1, LIMCH1, LITAF, LIX1, LMF1, LMNA, LMO1, LMO2, LMO4, LMO7, LMOD1, LMOD2, LNX1, LONRF3, LOX, LOXL1, LPAR4, LPAR6, LPIN1, LPL, LRAT, LRATD1, LRP10, LRP1B, LRP2, LRRC17, LRRC2, LRRC23, LRRC32, LRRC37B, LRRC38, LRRC4C, LRRN1, LRRN3, LRRN4, LRRTM1, LRRTM4, LSAMP, LTB, LUM, LURAP1L, LY6E, LY6H, LYPD1, LYPD2, LYPD6B, LYSMD2, LZTS1, MAB21L2, MACC1, MACIR, MACROH2A2, MAD2L2, MAF, MAFB, MAGI2, MAGI3, MALT1, MANBA, MANEA, MAP1B, MAP2, MAPK10, MARK1, MARVELD3, MATN3, MBNL2, MBNL3, MCC, MCHR1, MCOLN2, MDFI, MDFIC, MDK, MDN1, MECOM, MEGF9, MEIS1, MEIS2, MEIS3, MEPE, MESD, MESP1, MESP2, MEST, MFAP3L, MFAP4, MFGE8, MGAT4C, MGLL, MGST2, MIMS2, MITF, MIXL1, MKI67, MKRN1, MKX, MLLT3, MLPH, MMD, MME, MMP2, MMP23B, MMP9, MNS1, MOBP, MOK, MOXD1, MPC2, MPP1, MPZL1, MRAP2, MROH8, MRS2, MSMO1, MSX1, MSX2, MT-ATP6, MT-CO1, MT-ND4, MT-ND4L, MT-ND5, MT-ND6, MT1E, MT1F, MT1G, MT1H, MT1M, MT1X, MT2A, MTA2, MTSS1, MTUS1, MTUS2, MUC15, MUCL1, MVD, MXI1, MXRA5, MXRA8, MYC, MYH15, MYL12B, MYL4, MYL7, MYL9, MYLIP, MYLK3, MYO10, MYO18A, MYO1B, MYOCD, MYOF, MYOM2, MYOZ1, MYRFL, MYSM1, NANOG, NANOS3, NAP1L3, NASP, NAV1, NAV2, NBEA, NCALD, NCOA4, NDC80, NDRG2, NDST3, NEB, NEBL, NECAB1, NECTIN2, NECTIN4, NEDD9, NEFM, NES, NETO2, NEXMIF, NEXN, NFE2L3, NFKBIA, NKAIN2, NKAIN4, NKD1, NKX1-2, NKX2-3, NKX2-5, NLGN4X, NMRK2, NMU, NNAT, NODAL, NOG, NOP16, NOX4, NPC2, NPFF, NPM1, NPM3, NPNT, NPPB, NPR3, NPY, NPY1R, NQO2, NR0B1, NR2F1, NR2F2, NRCAM, NREP, NRG1, NRG2, NRIP1, NRK, NRP1, NRP2, NRXN1, NSG1, NTF3, NTM, NTNG2, NTS, NUAK1, NUCB2, NUCLEOLIN, NUDCD1, NUDT11, NUDT4, NUDT8, NUF2, NUSAP1, NXPH2, ODAM, ODC1, OLFM1, OLFM3, OLFML3, ONECUT1, OSBPL9, OTOR, OTX1, OTX2, P2RY1, P2RY6, PABIR3, PAG1, PAK1IP1, PALLD, PAMR1, PAPPA, PAPPA2, PAQR8, PAX2, PAX3, PAX6, PAX8, PBK, PCDH10, PCDH17, PCDH18, PCDH19, PCDH7, PCDH8, PCDH9, PCLO, PCP4, PCP4L1, PCSK1N, PCSK9, PDCD2, PDCD4, PDE4D, PDE8B, PDGFA, PDGFRA, PDHB, PDK1, PDK4, PDLIM1, PDLIM2, PDLIM7, PDPN, PEBP1, PEG10, PENK, PERP, PGF, PGM1, PGM5, PHACTR1, PHACTR2, PHC1, PHKG1, PHLDA1, PHLDA2, PHLDA3, PHLDB2, PHOX2A, PIEZO2, PIF1, PIK3R1, PIM1, PIM2, PIMREG, PITPNM3, PITX1, PITX2, PKDCC, PKM, PKP2, PLA2G2A, PLA2G4A, PLA2G4C, PLAAT3, PLAC9, PLBD1, PLCL1, PLD3, PLEK2, PLEKHF1, PLEKHN1, PLK1, PLK2, PLOD1, PLP1, PLS3, PLSCR1, PLSCR2, PLXNA2, PMAIP1, PMEL, PMP22, PNP, PODXL, POLR3G, POSTN, POU3F1, POU3F2, POU5F1, PPA1, PPARG, PPARGC1A, PPEF1, PPFIBP1, PPFIBP2, PPIC, PPID, PPP1R14C, PPP1R17, PPP1R2, PPP1R3B, PPP2R2B, PRAC1, PRAC2, PRC1, PRDM1, PRDM14, PRDM6, PRDX4, PRELP, PREX2, PRICKLE2, PRKAR2B, PRKCE, PRLR, PRODH, PRPH, PRR11, PRR15, PRRG4, PRRT4, PRRX1, PRSS1, PRSS12, PRSS22, PRSS23, PRSS35, PRTG, PSD, PSIP1, PSORS1C2, PSRC1, PSTPIP2, PTAR1, PTCH1, PTCHD1, PTGER3, PTGR1, PTGS2, PTHLH, PTN, PTPRE, PTPRN, PTPRS, PTPRZ1, PTS, PTTG1, PWWP3B, PYCARD, PYDC1, QDPR, QPCT, QSER1, RAB11FIP1, RAB15, RAB17, RAB25, RAB30, RAB31, RAB37, RAB38, RAB3B, RABGAP1L, RACGAP1, RADX, RALB, RAMP1, RAPGEF5, RARRES2, RASD1, RASGEF1B, RASGRP1, RASGRP3, RASL11B, RASSF9, RBFOX1, RBM20, RBM24, RBMS1, RBP1, RCSD1, RDH10, RDH12, RDX, RERG, RESF1, REXO2, RFPL1, RFPL2, RFX4, RGL1, RGS13, RGS16, RGS2, RGS3, RGS4, RGS5, RHOB, RHOBTB3, RHOC, RHOU, RIGI, RIMKLA, RIPOR2, RIPPLY2, RIPPLY3, RND3, RNF152, RNF19A, RNF43, ROBO1, ROBO2, ROR2, RORB, RPL22L1, RPP25, RPRM, RPS27L, RPS4Y1, RPS6KA5, RPUSD3, RRM2, RSPO3, RUBCNL, RUNDC3B, RUNX1, RXRG, S100A10, S100A11, S100A13, S100A3, S100A4, S100A6, S100A8, S100A9, S100Z, S1PR3, SACK1D, SACS, SALL1, SAMD11, SAMD13, SAMD3, SAT1, SATB2, SBSPON, SC5D, SCG3, SCG5, SCGB1D2, SCGB3A2, SCGN, SCML4, SCN11A, SCN3B, SCN4A, SCN9A, SCPEP1, SCT, SCUBE3, SDC2, SDC4, SELE, SELENOM, SELENOP, SELL, SEMA3A, SEMA3C, SEMA3D, SEMA3E, SEMA5A, SEMA6A, SEMA6D, SERHL2, SERINC5, SERPINB9, SERPINE2, SERPINF1, SERTAD4, SESN3, SET, SEZ6L, SFN, SFRP1, SFRP2, SGK1, SGK2, SGO2, SH2D3C, SH2D4A, SH3BP5, SH3KBP1, SHBG, SHC4, SHD, SHISA3, SHISA6, SHISAL2B, SHROOM3, SIX3, SIX6, SKAP2, SKIL, SLC12A2, SLC14A2, SLC16A10, SLC16A3, SLC16A6, SLC17A8, SLC1A2, SLC1A3, SLC20A2, SLC25A18, SLC28A3, SLC29A1, SLC2A1, SLC2A12, SLC2A3, SLC36A1, SLC36A2, SLC39A2, SLC39A8, SLC3A2, SLC40A1, SLC49A3, SLC4A8, SLC5A3, SLC5A7, SLC60A1, SLC7A11, SLC7A14, SLC7A2, SLC7A3, SLC7A5, SLC7A8, SLC8A1, SLC9A9, SLCO2A1, SLFN5, SLIRP, SLITRK4, SLITRK6, SLPI, SMAD9, SMAGP, SMARCA2, SMOC1, SMTNL2, SNAI1, SNAI2, SNAPC1, SNCAIP, SNTG1, SOCS1, SOCS2, SOCS3, SOCS4, SORBS1, SORBS2, SORCS1, SOSTDC1, SOWAHA, SOX11, SOX15, SOX17, SOX18, SOX2, SOX21, SOX3, SOX4, SOX6, SOX7, SOX9, SP5, SP6, SPARCL1, SPART, SPATA16, SPATS2L, SPDL1, SPHK1, SPIN4, SPINK1, SPINT2, SPNS2, SPNS3, SPP1, SPRY1, SPSB2, SPTB, SPTSSB, SRGAP3, SRY, SSBP3, SST, SSTR2, STARD10, STC1, STK17A, STK31, STMN2, STOM, SUCO, SULF1, SULF2, SUN2, SUSD3, SV2C, SVIP, SYDE2, SYNE2, SYNE3, SYNPR, SYT1, SYT4, SYT6, SYT7, TAC1, TAC3, TACC1, TACR1, TACSTD2, TAGLN, TAGLN2, TANC1, TANC2, TAOK3, TBC1D1, TBC1D9, TBCA, TBKBP1, TBR1, TBX2, TBX3, TBX6, TBXT, TCEA1, TCEAL2, TCEAL5, TCEAL7, TCEAL9, TCERG1L, TCF4, TCF7L2, TCHP, TCIM, TDO2, TENM4, TENT5B, TENT5C, TERF1, TEX14, TFAP2A, TFAP2B, TFAP2C, TFDP2, TFPI, TFPI2, TGFBI, TGM1, TGM2, THBS2, THRB, THSD7A, THY1, TIMP4, TINAGL1, TLE4, TLL1, TLR4, TM4SF18, TM7SF2, TMC5, TMEM100, TMEM123, TMEM132B, TMEM150C, TMEM255A, TMEM37, TMEM52B, TMEM54, TMEM64, TMEM88, TMOD1, TMPRSS11E, TMPRSS11F, TMPRSS15, TMSB10, TMSB15A, TMSB4X, TMT1A, TMTC1, TNC, TNFRSF11A, TNFRSF11B, TNFRSF12A, TNFRSF19, TNFRSF9, TNFSF15, TNFSF8, TNIK, TNIP3, TNK1, TNMD, TNNC2, TNNI1, TNNI3, TNNT1, TNNT2, TNS4, TOMM7, TOP2A, TP53INP1, TP63, TPBG, TPD52, TPD52L1, TPM1, TPST2, TPX2, TRABD2B, TRDN, TRH, TRIM2, TRIM24, TRIM38, TRIM55, TRIML2, TRMT9B, TRPA1, TRPC6, TRPM7, TRPV2, TRPV6, TSC22D1, TSC22D3, TSHZ2, TSHZ3, TSPAN5, TTC29, TTC3, TTC39B, TTN, TTR, TTYH1, TUBA1A, TUBA4A, TUBB2A, TUBB2B, TUBB6, TWIST1, TXLNG, TXN, TYROBP, UACA, UBASH3B, UBE2C, UBE2J1, UBE2S, UBL3, UGP2, UMODL1, UNC13C, UNC50, UNC5B, UNC5C, UPK2, UPP1, URAD, USP18, USP28, USP44, USP9X, UTS2, VAMP8, VASH1, VASH2, VAT1L, VAX1, VCAM1, VCAN, VCL, VGF, VGLL1, VIM, VIPR2, VMO1, VRTN, VSNL1, VTCN1, VWA5A, WASL, WDHD1, WDR76, WFDC1, WFDC2, WIPF1, WLS, WNT2, WNT4, WNT5A, WNT5B, WNT6, WNT8A, WT1, WWTR1, XK, YPEL2, YPEL5, ZAP70, ZC3HAV1, ZEB1, ZEB2, ZFHX3, ZFHX4, ZFP36L1, ZFP36L2, ZIC1, ZIC2, ZIC3, ZIC5, ZMAT4, ZNF165, ZNF385B, ZNF467, ZNF471, ZNF503, ZNF556, ZNF649, ZNF703, ZNF770, ZNF804A

Column: elife-59445-data2.xlsx-Gast_Markers-Gastruloid_marker_genes
Caption: Differentially expressed genes of gastruloid clusters
Genes (794): ABCG2, ACAP2, ACKR3, ACLY, ACO1, ACP3, ACTC1, ACVR2B, ADAMTS18, ADAMTS19, ADAMTS9, ADGRL2, AFAP1L2, AGL, AHCYL1, AHNAK, AIF1L, AK1, AK4, ALCAM, ALDH1A2, ALDH3A2, AMOT, ANKRD1, ANKRD11, ANKS1A, ANP32B, ANXA2, ANXA3, ANXA4, ANXA6, AOPEP, AP1S1, AP1S2, APLNR, APLP2, APOBEC3G, APOC1, APP, ARF6, ARHGAP10, ARHGAP24, ARHGAP29, ARID3A, ARL4D, ARLN, ARMCX3, ASNS, ASRGL1, ATOX1, ATP1A1, ATP2B1, ATP2B4, ATP5PD, B2M, B3GNT2, BAMBI, BASP1, BEX1, BICD1, BMP2, BMP4, BNIP3, BOC, BRWD3, BST2, BTBD7, BTG1, C1GALT1, C1QBP, C1orf105, C1orf21, C1orf56, CA2, CACNA2D2, CADM1, CALB1, CALD1, CALM2, CALM3, CAMK2N1, CAMKK2, CASP3, CBR1, CBS, CCDC160, CCDC186, CCDC34, CCDC6, CCDC80, CCND1, CCND2, CCNG2, CCNI, CCPG1, CD24, CD55, CD59, CD63, CD9, CD99, CDA, CDC42, CDC42SE1, CDC50A, CDCA7, CDCA7L, CDH1, CDH11, CDH2, CDH6, CDK6, CDKN1C, CDKN3, CDX2, CEBPA, CEBPZ, CENPE, CENPF, CENPW, CER1, CERS6, CERT1, CETN2, CFAP95, CGN, CHORDC1, CIMAP3, CITED2, CKB, CLCN5, CLDN10, CLDN11, CLDN4, CLDN6, CLTB, CLU, CMAS, CNBP, CNKSR3, CNMD, CNN3, CNTNAP2, COCH, COL1A2, COL2A1, COL5A2, COL6A1, COLEC12, COMT, COX5A, CPE, CRABP1, CRABP2, CRHBP, CRIPTO, CRYM, CSRP2, CTNNB1, CTSL, CTSV, CTTNBP2, CXADR, CXCL12, CXCL14, CXCR4, CYB5A, CYCS, CYP26A1, DAAM1, DAG1, DBF4, DBI, DCPH1, DDIT4, DDT, DDX21, DGCR6, DHCR24, DHTKD1, DIO3, DKK1, DLGAP4, DLGAP5, DLK1, DLL3, DLX5, DMD, DNAJA1, DNAJB6, DNAJC1, DNAJC15, DNMT3B, DOK4, DPPA4, DPYSL2, DPYSL3, DSC2, DSEL, DSG2, DSP, DST, DSTN, DUSP2, DUSP6, DUT, DYNC1I2, DYNLL1, DYNLT3, EBPL, EDNRB, EFEMP1, EFNA1, EIF1B, EIF2AK2, EIF3E, EIF3K, EIF4A2, EIF4EBP1, ELMO1, ELOVL6, EMB, EMC10, ENC1, ENO2, ENPEP, ENTPD4, EOMES, EPAS1, EPB41L2, EPB41L3, EPCAM, EPHB6, ERMN, ERRFI1, ESRP1, ETV3, ETV5, EZR, FABP5, FADS1, FAM110B, FAM13A, FAM162A, FAM169A, FAM184A, FAM222B, FAM24B, FBN2, FDX1, FERMT2, FEZ1, FEZ2, FGD6, FGF13, FGF17, FGFBP3, FGFR1, FIGN, FKBP2, FLRT3, FMR1, FN1, FNBP1L, FOXA2, FOXC1, FOXH1, FREM2, FRYL, FRZB, FSCN1, FST, FSTL1, FTH1, FUT8, FXYD5, FXYD6, GABARAPL1, GABRP, GADD45G, GAL, GAS1, GATA3, GATA6, GCHFR, GCLM, GDF3, GGCT, GGH, GJA1, GLB1, GLIPR1L1, GLIPR2, GMPR, GNAI1, GNAI2, GNAL, GNPNAT1, GOLGB1, GOLIM4, GOLM1, GPC3, GRB10, GREB1L, GRHL1, GRP, GSTA4, GSTO1, GSTP1, GTF2I, H2AJ, HAND1, HAPLN1, HAS2, HDIP1, HEBP1, HEBP2, HES1, HEY1, HHEX, HMGCR, HMGN5, HOXB2, HOXB6, HP1BP3, HPGD, HSD17B4, HSP90B1, HSPB1, HSPB8, HSPE1, HSPH1, HTRA1, HVCN1, ID1, ID2, ID3, ID4, IER3, IFI16, IFT25, IGDCC3, IGF1, IGFBP3, IGFBP5, IGFBP7, IGSF10, IL6ST, IQGAP2, ISL1, ITGA5, ITGA6, ITGAV, ITGB1, ITGB5, ITM2B, ITSN1, JADE3, JMJD1C, JUND, JUP, KALRN, KANK1, KCNK12, KDR, KHDRBS3, KIAA1217, KIF5B, KLK10, KPNB1, KRT18, KRT19, KRT7, KRT8, L1TD1, LAMC1, LARP7, LBH, LBR, LCP1, LEFTY2, LGI1, LHFPL6, LHX1, LIMA1, LIN28A, LITAF, LIX1, LMNA, LOXL1, LPAR4, LRAT, LRP1, LRP10, LRRC23, LRRC37B, LRRN1, LRRTM1, LUC7L3, LY6E, LYN, LYPD6B, LZTS1, MACIR, MACROH2A2, MAD2L2, MAFB, MAGED1, MAGI3, MANBA, MANEA, MAP1B, MARCKS, MARK1, MATN3, MBNL2, MCC, MDK, MEIS1, MEIS2, MESD, MESP1, MEST, METAP2, MFAP4, MFHAS1, MGST1, MGST2, MGST3, MIXL1, MKI67, MKRN1, MMD, MMP2, MORF4L2, MPC2, MPZL1, MRPL16, MRPS6, MRS2, MSMO1, MSX1, MSX2, MXI1, MXRA8, MYH9, MYL12B, MYL6, MYL9, MYO10, MYO1B, NANOG, NANOS3, NCKAP1, NCOA4, NDUFA6, NDUFAB1, NDUFB11, NDUFB8, NEB, NECTIN2, NEFM, NES, NKX1-2, NMRK1, NMU, NNAT, NODAL, NPC2, NPM1, NPM3, NQO2, NRCAM, NRDC, NREP, NRIP1, NRK, NRP2, NTS, NUAK1, NUCB2, NUCLEOLIN, NUDT4, OAT, OAZ2, OCIAD2, OLFML3, OSBPL9, P2RY6, PA2G4, PAK1, PAK1IP1, PALLD, PALS1, PAPSS1, PARP1, PBX1, PCDH10, PCDH7, PCDHGA12, PCSK1N, PDCD2, PDCD4, PDGFRA, PDHB, PDLIM1, PDPN, PEBP1, PEG10, PET100, PGM1, PHACTR2, PHC1, PIM2, PKDCC, PKM, PKN2, PKP2, PLA2G2A, PLAAT3, PLBD1, PLD3, PLPP1, PLS3, PLSCR1, PLXNA2, PMAIP1, PMEL, PNP, PNPLA8, POLR3G, POU5F1, PPA1, PPARG, PPFIBP2, PPIB, PPP1CB, PPP1R12A, PPP1R17, PPP1R2, PPP1R3B, PPP2R2B, PQBP1, PRDM1, PRDM11, PRDX4, PRDX6, PRKAR2B, PRLR, PRRC2B, PRSS12, PRSS23, PRSS8, PRTG, PRXL2A, PSIP1, PTAR1, PTGR1, PTMA, PTMS, PTN, PTPN12, PTPRF, PTPRZ1, PTS, PUM3, PXDN, PYCARD, PYDC1, QDPR, QPRT, QSER1, RAB11FIP1, RAB15, RAB25, RAB31, RAB3B, RABEP1, RARRES2, RBMS1, RBP1, RBPMS, RCC2, RDX, REEP5, RERE, RESF1, REST, REXO2, RGS5, RHOB, RHOBTB3, RHOC, RHOU, RIGI, RIPOR2, RNF187, RNF19A, RNF43, RPL22L1, RPS17, RPUSD3, RRBP1, RSPO3, RTN4, S100A10, S100A11, S100A13, S100A4, S100A6, S100Z, SACS, SAT1, SC5D, SCAF11, SCD, SCG3, SCGB3A2, SDC2, SDC4, SEC61B, SELENOM, SEMA6A, SERBP1, SERF2, SERINC5, SERPINB9, SERPINE2, SESN3, SET, SFPQ, SFRP1, SFRP2, SGK1, SH2D4A, SH3BGRL3, SH3BP5, SH3KBP1, SHD, SHISAL2B, SHOC2, SHTN1, SLC12A2, SLC16A10, SLC20A2, SLC2A1, SLC2A3, SLC38A1, SLC39A8, SLC3A2, SLC44A2, SLC4A8, SLC7A2, SLC7A3, SLC7A5, SLC7A8, SLC8A1, SLCO2A1, SLF1, SLIRP, SMAD5, SMAGP, SMARCA2, SMS, SMTNL2, SNAI1, SNAPC1, SOCS2, SOCS3, SOCS4, SOX11, SOX17, SOX2, SOX21, SOX4, SOX7, SPARC, SPARCL1, SPATS2L, SPDL1, SPIN4, SPINT2, SPNS2, SPPL2A, SPRY1, SPSB2, SPTBN1, SQLE, SREK1IP1, SSB, SSBP3, STARD10, STMN2, STOM, SUCO, SYNE2, TACC1, TAGLN, TAGLN2, TALDO1, TANC2, TARS1, TBC1D1, TBC1D9, TBCA, TBX3, TBX6, TBXT, TCEA1, TCEAL9, TCF4, TCF7L2, TCIM, TDG, TERF1, TFAP2A, TFAP2C, TFPI, THY1, TLE4, TM7SF2, TMBIM6, TMCO1, TMEM123, TMEM14A, TMEM167A, TMEM37, TMEM54, TMSB10, TMSB15A, TMSB4X, TNNT1, TPBG, TPM1, TPST2, TRIM2, TRIM24, TRIM55, TRIML2, TRPM7, TSC22D1, TSPAN5, TSTD1, TTC3, TTYH1, TUBA1A, TUBB2A, TUBB2B, TUBGCP2, TXN, TXNDC12, UBASH3B, UBE2J1, UBE2L3, UBE2L6, UBE2S, UCHL1, UGP2, UNC50, UQCR11, UQCRC1, USP28, USP44, UTRN, UXS1, VAMP8, VASH2, VCAN, VIM, VKORC1, VPS35, VRTN, VSNL1, WASL, WDHD1, WFDC2, WIPF1, WLS, WNT2, WNT5A, WNT5B, WNT6, WWC3, WWTR1, YAP1, YPEL2, YPEL5, YWHAZ, ZFHX3, ZFP36L1, ZFP36L2, ZIC2, ZMAT4, ZNF770

Column: elife-59445-data2.xlsx-Gast_Markers-Unnamed_7
Caption: Differentially expressed genes of gastruloid clusters
Genes (789): ABCG2, ACAP2, ACKR3, ACLY, ACO1, ACP3, ACTC1, ACVR2B, ADAMTS18, ADAMTS19, ADAMTS9, ADGRL2, AFAP1L2, AGL, AHCYL1, AHNAK, AIF1L, AK1, AK4, ALCAM, ALDH1A2, ALDH3A2, AMOT, ANKRD1, ANKRD11, ANKS1A, ANP32B, ANXA2, ANXA3, ANXA4, ANXA6, AOPEP, AP1S1, AP1S2, APLNR, APLP2, APOBEC3G, APOC1, APP, ARF6, ARHGAP10, ARHGAP24, ARHGAP29, ARID3A, ARL4D, ARLN, ARMCX3, ASNS, ASRGL1, ATOX1, ATP1A1, ATP2B1, ATP2B4, ATP5PD, B2M, B3GNT2, BAMBI, BASP1, BEX1, BICD1, BMP2, BMP4, BNIP3, BOC, BRWD3, BST2, BTBD7, BTG1, C1GALT1, C1QBP, C1orf105, C1orf21, C1orf56, CA2, CACNA2D2, CADM1, CALB1, CALD1, CALM2, CALM3, CAMK2N1, CAMKK2, CASP3, CBR1, CBS, CCDC160, CCDC186, CCDC34, CCDC6, CCDC80, CCND1, CCND2, CCNG2, CCNI, CCPG1, CD24, CD55, CD59, CD63, CD9, CD99, CDA, CDC42, CDC42SE1, CDC50A, CDCA7, CDCA7L, CDH1, CDH11, CDH2, CDH6, CDK6, CDKN1C, CDKN3, CDX2, CEBPA, CEBPZ, CENPE, CENPF, CENPW, CER1, CERS6, CERT1, CETN2, CFAP95, CGN, CHORDC1, CIMAP3, CITED2, CKB, CLCN5, CLDN10, CLDN11, CLDN4, CLDN6, CLTB, CLU, CMAS, CNBP, CNKSR3, CNMD, CNN3, CNTNAP2, COCH, COL1A2, COL2A1, COL5A2, COL6A1, COLEC12, COMT, COX5A, CPE, CRABP1, CRABP2, CRHBP, CRIPTO, CRYM, CSRP2, CTNNB1, CTSL, CTSV, CTTNBP2, CXADR, CXCL12, CXCL14, CXCR4, CYB5A, CYCS, CYP26A1, DAAM1, DAG1, DBF4, DBI, DCPH1, DDIT4, DDT, DDX21, DGCR6, DHCR24, DHTKD1, DIO3, DKK1, DLGAP4, DLGAP5, DLK1, DLL3, DLX5, DMD, DNAJA1, DNAJB6, DNAJC1, DNAJC15, DNMT3B, DOK4, DPPA4, DPYSL2, DPYSL3, DSC2, DSEL, DSG2, DSP, DST, DSTN, DUSP2, DUSP6, DUT, DYNC1I2, DYNLL1, DYNLT3, EBPL, EDNRB, EFEMP1, EFNA1, EIF1B, EIF2AK2, EIF3E, EIF3K, EIF4A2, EIF4EBP1, ELMO1, ELOVL6, EMB, EMC10, ENC1, ENO2, ENPEP, ENTPD4, EOMES, EPAS1, EPB41L2, EPB41L3, EPCAM, EPHB6, ERMN, ERRFI1, ESRP1, ETV3, ETV5, EZR, FABP5, FADS1, FAM110B, FAM13A, FAM162A, FAM169A, FAM184A, FAM222B, FAM24B, FBN2, FDX1, FERMT2, FEZ1, FEZ2, FGD6, FGF13, FGF17, FGFBP3, FGFR1, FIGN, FKBP2, FLRT3, FMR1, FN1, FNBP1L, FOXA2, FOXC1, FOXH1, FREM2, FRYL, FRZB, FSCN1, FST, FSTL1, FTH1, FUT8, FXYD5, FXYD6, GABARAPL1, GABRP, GADD45G, GAL, GAS1, GATA3, GATA6, GCHFR, GCLM, GDF3, GGCT, GGH, GJA1, GLB1, GLIPR1L1, GLIPR2, GMPR, GNAI1, GNAI2, GNAL, GNPNAT1, GOLGB1, GOLIM4, GOLM1, GPC3, GRB10, GREB1L, GRHL1, GRP, GSTA4, GSTO1, GSTP1, GTF2I, H2AJ, HAND1, HAPLN1, HAS2, HDIP1, HEBP1, HEBP2, HES1, HEY1, HHEX, HMGCR, HMGN5, HOXB2, HOXB6, HP1BP3, HPGD, HSD17B4, HSP90B1, HSPB1, HSPB8, HSPE1, HSPH1, HTRA1, HVCN1, ID1, ID2, ID3, ID4, IER3, IFI16, IFT25, IGDCC3, IGF1, IGFBP3, IGFBP5, IGFBP7, IGSF10, IL6ST, IQGAP2, ISL1, ITGA5, ITGA6, ITGAV, ITGB1, ITGB5, ITM2B, ITSN1, JADE3, JMJD1C, JUND, JUP, KALRN, KANK1, KCNK12, KDR, KHDRBS3, KIAA1217, KIF5B, KPNB1, KRT18, KRT19, KRT7, KRT8, L1TD1, LAMC1, LARP7, LBH, LBR, LCP1, LEFTY2, LGI1, LHFPL6, LHX1, LIMA1, LIN28A, LITAF, LIX1, LMNA, LOXL1, LPAR4, LRAT, LRP1, LRP10, LRRC23, LRRC37B, LRRN1, LRRTM1, LUC7L3, LY6E, LYN, LYPD6B, LZTS1, MACIR, MACROH2A2, MAD2L2, MAFB, MAGED1, MAGI3, MANBA, MANEA, MAP1B, MARCKS, MARK1, MATN3, MBNL2, MCC, MDK, MEIS1, MEIS2, MESD, MESP1, MEST, METAP2, MFAP4, MFHAS1, MGST1, MGST2, MGST3, MIXL1, MKI67, MKRN1, MMD, MMP2, MORF4L2, MPC2, MPZL1, MRPL16, MRPS6, MRS2, MSMO1, MSX1, MSX2, MXI1, MXRA8, MYH9, MYL12B, MYL6, MYL9, MYO10, MYO1B, NANOG, NANOS3, NCKAP1, NCOA4, NDUFA6, NDUFAB1, NDUFB11, NDUFB8, NEB, NECTIN2, NEFM, NES, NKX1-2, NMU, NNAT, NODAL, NPC2, NPM1, NPM3, NQO2, NRCAM, NRDC, NREP, NRIP1, NRK, NRP2, NTS, NUAK1, NUCB2, NUCLEOLIN, NUDT4, OAT, OAZ2, OCIAD2, OLFML3, OSBPL9, P2RY6, PA2G4, PAK1, PAK1IP1, PALLD, PALS1, PAPSS1, PARP1, PBX1, PCDH10, PCDH7, PCSK1N, PDCD2, PDCD4, PDGFRA, PDHB, PDLIM1, PDPN, PEBP1, PEG10, PET100, PGM1, PHACTR2, PHC1, PIM2, PKDCC, PKM, PKN2, PKP2, PLA2G2A, PLAAT3, PLBD1, PLD3, PLPP1, PLS3, PLSCR1, PLXNA2, PMAIP1, PMEL, PNP, PNPLA8, POLR3G, POU5F1, PPA1, PPARG, PPFIBP2, PPIB, PPP1CB, PPP1R12A, PPP1R17, PPP1R2, PPP1R3B, PPP2R2B, PQBP1, PRDM1, PRDX4, PRDX6, PRKAR2B, PRLR, PRRC2B, PRSS12, PRSS23, PRSS8, PRTG, PRXL2A, PSIP1, PTAR1, PTGR1, PTMA, PTMS, PTN, PTPN12, PTPRF, PTPRZ1, PTS, PUM3, PXDN, PYCARD, PYDC1, QDPR, QPRT, QSER1, RAB11FIP1, RAB15, RAB25, RAB31, RAB3B, RABEP1, RARRES2, RBMS1, RBP1, RBPMS, RCC2, RDX, REEP5, RERE, RESF1, REST, REXO2, RGS5, RHOB, RHOBTB3, RHOC, RHOU, RIGI, RIPOR2, RNF187, RNF19A, RNF43, RPL22L1, RPS17, RPUSD3, RRBP1, RSPO3, RTN4, S100A10, S100A11, S100A13, S100A4, S100A6, S100Z, SACS, SAT1, SC5D, SCAF11, SCD, SCG3, SCGB3A2, SDC2, SDC4, SEC61B, SELENOM, SEMA6A, SERBP1, SERF2, SERINC5, SERPINB9, SERPINE2, SESN3, SET, SFPQ, SFRP1, SFRP2, SGK1, SH2D4A, SH3BGRL3, SH3BP5, SH3KBP1, SHD, SHISAL2B, SHOC2, SHTN1, SLC12A2, SLC16A10, SLC20A2, SLC2A1, SLC2A3, SLC38A1, SLC39A8, SLC3A2, SLC44A2, SLC4A8, SLC7A2, SLC7A3, SLC7A5, SLC7A8, SLC8A1, SLCO2A1, SLF1, SLIRP, SMAD5, SMAGP, SMARCA2, SMS, SMTNL2, SNAI1, SNAPC1, SOCS2, SOCS3, SOCS4, SOX11, SOX17, SOX2, SOX4, SOX7, SPARC, SPARCL1, SPATS2L, SPDL1, SPIN4, SPINT2, SPNS2, SPPL2A, SPRY1, SPSB2, SPTBN1, SQLE, SREK1IP1, SSB, SSBP3, STARD10, STMN2, STOM, SUCO, SYNE2, TACC1, TAGLN, TAGLN2, TALDO1, TANC2, TARS1, TBC1D1, TBC1D9, TBCA, TBX3, TBX6, TBXT, TCEA1, TCEAL9, TCF4, TCF7L2, TCIM, TDG, TERF1, TFAP2A, TFAP2C, TFPI, THY1, TLE4, TM7SF2, TMBIM6, TMCO1, TMEM123, TMEM14A, TMEM167A, TMEM37, TMEM54, TMSB10, TMSB15A, TMSB4X, TNNT1, TPBG, TPM1, TPST2, TRIM2, TRIM24, TRIM55, TRIML2, TRPM7, TSC22D1, TSPAN5, TSTD1, TTC3, TTYH1, TUBA1A, TUBB2A, TUBB2B, TUBGCP2, TXN, TXNDC12, UBASH3B, UBE2J1, UBE2L3, UBE2L6, UBE2S, UCHL1, UGP2, UNC50, UQCR11, UQCRC1, USP28, USP44, UTRN, UXS1, VAMP8, VASH2, VCAN, VIM, VKORC1, VPS35, VRTN, VSNL1, WASL, WDHD1, WFDC2, WIPF1, WLS, WNT2, WNT5A, WNT5B, WNT6, WWC3, WWTR1, YAP1, YPEL2, YPEL5, YWHAZ, ZFHX3, ZFP36L1, ZFP36L2, ZIC2, ZMAT4, ZNF770
